Source: Rummagene, which extracts columns of genes from supplementary tables. Genes are given as human symbols even where the study used another organism, and not in the table's order.

Genes (10): CCL2, CCL8, CXCL10, HERC5, HESX1, IFIT1, ISG15, LAMP3, RSAD2, USP18
Column: main.nxml--Ensemble_Gene_ID; main.nxml--Gene_Name
Caption: 10 genes with the largest fold changes included CXCL10, the gene encoding for IP-10 (**Table 2**)  List of 10 Differentially Expressed Genes on Day 1 with the Largest Fold ChangesCCL8CCL2LAMP3CXCL10RSAD2HESX1USP18ISG15IFIT1HERC5

Paper: PMC5583508
